Paper: PMC13451965 (part 2 of 2)
Gene lists read by software from the paper's tables and supplementary files (Rummagene). Names were converted to human gene symbols, whatever the organism studied; row order is not kept.

Column: JCSM-17-e70359-s003.xlsx-675_control_vs_cont_Table_S9-Unnamed_15
Genes (2445): ANKLE2, YJU2, TEF, IGFBP7, PGA5, KIAA0232, SEZ6, IGF2BP1, JAG1, IGFBP3, ASAP2, KIAA1755, SLC25A37, NSD2, VPS37D, DPY19L1, LRPAP1, NRN1, PDPK1, ALG14, FOXQ1, SCUBE2, TGFBR3, TSC1, DOCK10, ST3GAL5, ZFYVE21, SFRP4, HBEGF, RAD54L2, LRRC52, NKIRAS2, SH3TC2, APOE, MMD, ZNF382, PVRIG, PLCG1, VGF, KAT8, CSF1, INSYN2A, KCNN4, NYAP1, BMF, SLC47A2, NINL, IRF2, BRWD3, B9D2, CLTCL1, CDK5R2, SLC45A4, HOXA3, CYP27B1, ANKRD10, TBC1D10C, ORMDL3, GPM6B, DNAJC5, SMDT1, GDPD3, TIPE1, COQ5, GABRB3, AFAP1L1, HSBP1, IL32, FGF22, N4BP2L1, TUSC2, ITGA6, MCFD2, MISP, LRIG1, FHIP2A, SLC2A6, SPTBN5, BMP4, EFEMP1, RAB11FIP1, ADSL, PCIF1, ANGPTL1, RHPN2, ANKZF1, GALNT1, SOCS7, TCF7, SLC39A10, YBX3, KCNJ15, TOB1, ENTPD7, SCAMP1, SRXN1, IRF1, TRAF4, CLMB, USP46, UBE2M, PTPRN, SHISA9, RASSF8, DUSP7, SERPINE2, DACT1, MARK3, CCN5, TRIM16, WDR45B, STK39, CAV2, PEA15, POPDC1, ATP13A4, CLDN4, RIC1, OTUD5, TRAPPC5, ERRFI1, MIB2, FAM117B, TLCD3B, MYH15, MXD1, DPY19L3, KLF6, IL18BP, SLC12A8, DENND6B, RAB21, IRAK2, OPRD1, STAMBP, RBM3, DUSP5, EMC10, GTF2IRD2B, PTPRF, MYOG, RAB3D, FER1L5, SERTAD4, HABP4, GPSM3, DYNC1H1, BNIP3, SMAP1, SUSD1, THBS2, TMEM87B, GSTZ1, CNOT3, TMSB4X, PTK2, EXT1, GADD45A, TET2, HEY1, HCCS, CHFR, PNRC2, TMEM92, CMBL, GRIK4, GLI2, TBCB, PYGM, FRY, CDH13, CDK5RAP2, ZSWIM6, FNIP2, SNCB, CDIP1, SPATA31G1, SLC37A3, FKBP1A, OXTR, MYL12A, IL17D, FRS2, ARL16, TSG101, PPP1CA, ACP4, AGO4, LIMS2, SPTBN1, ZNF552, ARL5B, UNC119B, B3GALT5, ATP2A2, PAPPA, CPEB4, JPT2, TMEM65, ATPAF2, SGSM2, SNX30, PXDN, C19orf53, WFIKKN2, LAG3, HK1, MARCKS, RAB3IP, VWCE, TBKBP1, MAP3K3, TGFB2, BRD1, ITGA3, ASB9, ALDOA, BEST1, SEC23B, SCARF2, PRICKLE1, TANK, KIF13A, SARAF, IFITM3, RIOK3, DOCK9, SLC35D4, FKBP1C, CAPRIN2, POFUT4, SH3TC1, PLAG1, ASPH, CCDC134, TBX3, MRPL33, PTPRJ, RASGEF1A, SERPING1, TAPT1, ITGA10, DTX4, SMUG1, COLEC12, CAMK2G, LCOR, FICD, SOCS3, ASB5, LAMA5, WLS, GNB4, LRRC75B, PKP3, OSTM1, HMGCL, TNIK, COQ7, TIMP3, CERS6, PLGLB1, BANP, ARID3A, LRRC8E, PLK2, FAM174A, EDDM13, WDFY2, CDYL2, NREP, CLSTN2, PTRH1, DNAJC4, RFX3, RAB6A, EPHA1, SMIM13, SNX4, DBNDD1, TERF2IP, UCP3, KRT80, ASIC3, SIX2, GBP3, MRPL38, ATXN1, PSMC4, NR1D1, CETP, HR, POMT1, RASSF3, TEC, SRSF12, CTNNA1, SLC20A1, MTSS1, NKX3-2, RALGPS2, YOD1, VKORC1, CD63, DYNC1LI2, COL13A1, ZBTB44, LGR4, SLC7A14, GABARAPL1, GAN, PTPRE, AKNAD1, LMTK2, FKBP6, RNF215, NMNAT2, XPR1, ADAMTS15, PCDH12, RGPD6, POFUT2, VASH1, RIMS1, SH3KBP1, CCR3, ZNF425, MATN2, RYR1, TTLL1, UBE2E2, PFKP, TSPYL2, RTL10, CTNS, ITGA7, SCN1B, JUN, MEX3D, PIPOX, TMEM130, RAC2, CAV3, THBS1, CTDSPL, RIPOR3, GGTLC2, FNBP1L, CBLN3, FKBP1B, TXNRD1, YES1, UBE2Q2, NCEH1, KHNYN, TAB2, TNRC6A, ARMC8, PI4K2A, RAPGEF1, OGFRL1, THOC5, IL34, COL4A1, CIITA, HPCAL4, LAMA1, PSTPIP2, MRPL54, MAP3K20, ACTC1, ASIC4, TMEM86A, ZNF664, GPCPD1, PIAS2, SLC39A14, PRELID3B, OSBPL10, KDM5B, ALPK2, CARD14, TRNP1, ARHGAP4, BCAT1, RGS17, SLC39A9, RNF103, STOM, RALGDS, YWHAE, KLF4, NEURL1, HSDL1, SNCG, BUB3, NNMT, LGMN, ZKSCAN2, NAPB, ALDH3A1, MEGF10, RFK, LAMB1, C3, EGFLAM, PLEKHO2, SCARB2, EMID1, TSC22D1, IGSF3, DET1, NFIB, FCGBP, ZCCHC3, XPNPEP1, CBFB, TBX2, ITGAX, NRBF2, MTF2, ARHGEF10L, CLMN, CDKN1B, NT5E, FUT2, CCNC, NFKBIE, AMZ1, PLEKHA6, ZBTB34, FAM174B, KIF3A, RPL38, RTCB, ARVCF, RORA, DDAH1, EZR, FYTTD1, COA3, DGKH, PMAIP1, RAMACL, OSER1, POLR2J3, DYNLT4, TRPM2, EBF3, TIE1, B3GNT2, CYP2U1, RNF220, CILP2, KIAA1549, CCDC184, CYP2A6, DBH, IGFBP5, CYB5R1, CDH5, SARS2, ELN, KNDC1, GADD45G, CYP46A1, BTBD19, PPP4R1, LTK, TRPV4, FRMPD1, GPR37L1, PBX3, FOXL1, KCNMA1, ARRDC1, MAN1C1, ANKRD33B, RRAS2, TUBB2B, TCAF2, CA12, SLC23A2, EGFL8, CDON, UBE2S, SLC5A3, BZW1, NAALADL1, DYSF, KCTD5, MT2A, TBC1D8, SAA2, DICER1, CDH23, ESAM, IDH3G, TGFB3, BID, RPS6KL1, P3H2, PTPN14, SLC7A1, PLAU, ZNF605, SLC2A1, CTSS, CLEC18B, LBX2, FLNB, RFLNB, MXD4, LIMD2, ANGPTL2, RBMS1, ZFP36L2, NPTX2, SEMA4C, PXDC1, PHLDB2, CDC34, DYRK1A, SCN8A, FOXO6, GCNT2, NPEPPS, PAPSS2, PJA2, RAP2A, RASGRF1, SPCS3, IFNAR1, UGCG, PEAK3, DAGLB, OSMR, ZNF827, ADAMTS2, MTUS1, SLC38A5, ZNF267, TLN2, PIK3R3, TRIM62, STYK1, CASC3, TBC1D3E, PBXIP1, TRPC4, ACAA1, CEMIP, TES, CRMP1, LARP6, WWC1, CAVIN1, COL16A1, GOLGA8T, PRKAR1A, HTRA3, BCL6, SLC15A3, MAN1A1, RIMS4, EIPR1, RGMB, WNT10A, B3GAT3, PKP2, PRLR, AMMECR1L, TNFRSF1B, LHX4, ADAMTSL1, ACVR1B, TPCN1, SHB, STK10, MANBAL, NCOA3, ANGPT1, ZDBF2, PLA2R1, ROPN1L, AKAP13, AVEN, CCR1, PRUNE2, KIF13B, C3orf52, ENTPD6, TRIM63, SERPINB7, DDX3Y, UCN2, STAG3, SLC7A6OS, JAZF1, FAM131B, LMBR1L, ALDH2, XXYLT1, SRP14, WHRN, MATCAP2, FOXO3B, UNC13A, CHST15, PDP1, SUSD2, PPP1R2, RGS4, CCBE1, TSPAN18, NUMB, HIPK3, COQ8A, PTPRR, BSCL2, RHBDL1, LYSMD1, TRDMT1, TMEM115, VAV3, WSCD1, ANXA2R, STK17A, YPEL5, TRIM8, PCDHGA7, GPR26, DYNLT1, GPSM2, PTTG1IP, POMK, WTIP, KRABD5, RPGR, ADA, EZH1, TNFRSF10B, GFPT1, SLC1A4, ICAM1, SAA1, CPEB3, PRPF6, PSAP, BCL3, RNF19B, DHRS3, NFKB2, MACROH2A2, MAP1LC3C, EIF4H, KREMEN1, FAM43A, IRS2, SLC16A3, DNAJC16, CECR2, SGMS2, MAP3K7CL, ITGB3, EDA2R, S1PR3, KDR, ZC3HAV1L, AK4, TDG, ING1, PHLPP2, MYO1F, FLT4, ENDOV, BAX, ZNF555, S100A1, ADAMTS1, CREBL2, ENTPD3, ALOX5AP, SMS, WEE1, SOCS1, GALNT7, ACKR3, SPRY1, CASKIN1, RAB30, COPZ1, SLC1A3, ARSJ, AMER1, NLRP3, IGDCC4, PMP22, PYROXD2, PURB, ACSS1, RGPD8, ZFAT, PRRT4, ZFP36L1, MSC, BICDL2, GYG2, PTK6, SERHL2, CNN3, TUBB1, EIF4E2, MRFAP1, TBC1D3K, ZFTA, TMEM87A, YBX1, TNS1, BLTP3A, DCBLD2, FRMD4B, CHD7, ZNF528, MYO1G, ADAMTSL5, GARNL3, SMIM17, MEIG1, ZNF805, ZDHHC18, FBLN5, TBC1D2, BBC3, SLC67A1, DENND5B, SEC61A1, AZIN2, OBSCN, SMIM7, RBPJ, ANKFY1, ESR2, PCMTD1, MMRN2, ARHGAP10, CDS2, AGO3, MPI, TSPAN5, PPM1A, ARRDC3, GLIPR2, DENND6A, LRP12, TAF4, PRR33, AVIL, NUDT14, SLC35D1, RGMA, LRP8, BNC2, ATF7IP2, JUND, ZNF697, C22orf39, COL15A1, NGEF, FAS, C1orf226, CMTM8, PDCD1LG2, CEMIP2, ABLIM2, CCDC86, GOPC, PLD6, DLL4, PEX10, COX19, SERTAD2, UBR4, G0S2, C20orf144, NRP2, ERGIC1, ZNF264, GDI1, GSTT2B, ASB1, ACKR5, CREG2, ZNF487, LCNL1, VGLL4, RBM5, SPDYE6, ZNF708, TBC1D3G, DES, PPP2CA, KLHL24, ADGRL1, PCGF3, KLHDC3, KIAA1958, ARTN, YIPF6, SLC2A11, PTGDR2, FKBP2, EIF2B2, GRHL1, DNAH1, CLDND1, TTC7B, PTGDS, TNFAIP8, KSR1, PRKCE, CYP1B1, FYN, FSCN3, FEZ2, GATAD2B, RHOC, TACR2, CFAP251, PICALM, PKDCC, TMEM170B, YJEFN3, CPQ, HPX, CCNJL, PPM1D, ADAM17, HLA-A, PPP3CB, PRSS27, PPP3CA, ENO1, TMEM59, SALL2, FCGR1A, SYNJ2BP, NXN, L1CAM, RNF19A, PPP1R15B, CCND2, SAMD5, FAT1, ZNF157, MGLL, LDHA, AP2A2, PIP, RTN4, TULP2, MEGF9, IRGQ, IFITM10, TLCD4, SEC14L5, HTR1D, VASN, LIN7A, FBXO10, ATP13A2, PLAAT3, POU3F4, MED13L, EXPH5, FOXP1, HOXB2, PTPN7, B3GALT6, TMEM255B, ZCCHC14, CYFIP2, ELMOD1, ARHGDIB, HSF2BP, NOP2, IER3, PYGB, DOCK6, ZNF543, ABCC5, ARHGAP22, HYPK, SSR3, SUN2, FAM234B, CCDC117, ATF7, RAB40B, EAF1, ELK3, PRSS53, EPCAM, DYRK2, XDH, CYP26B1, PGM1, DOK3, APOL3, GPR161, ZBTB32, SERPINB2, TOX2, TSC22D3, BANF1, GFPT2, MNMIP1, LDLRAD3, ARMC12, ARHGEF28, GSDMB, MAN2C1, PLAT, SERPINA5, MCRIP1, SLK, OLFML3, TMED10, PSEN1, SOD2, ZNF577, APLP2, LDLRAP1, ADAMTS9, ANK1, SPAG4, CCDC157, BLCAP, SLC22A23, DISC1, MFAP4, DENND3, ZNHIT6, AMIGO2, TRAM2, WDR26, ARL8A, STC1, H3-3A, PHPT1, RMND5A, NMT2, KRT17, ANKRD37, TOMM20, ABI3BP, ATP1A2, CLPTM1L, WBP4, INKA2, ATRN, GRHPR, PTPRU, IFNGR1, SLC49A4, AIFM2, ABCA13, S1PR1, DUSP6, GLCE, NADSYN1, FRMD3, NRIP2, NEGR1, KCNIP3, RCAN1, TPM1, CLN8, SNX22, HDAC4, OLAH, SESN2, PPL, CASS4, PTX3, RCE1, MT1E, PKM, RIMS3, MKRN2, UPP1, GYPC, ENOX1, KCNH1, SPTB, FOXA2, JUNB, CHRNG, COL5A1, USB1, CACFD1, LRRN4CL, G3BP2, APBB1, IL4R, MYL5, SPINT2, C1orf52, IFT43, TTC13, ANXA2, EPB41L5, CHSY1, SLC25A20, PWWP2A, CASP7, TRIO, AEN, H1-6, ABHD5, PCDHGA8, TIAM1, TMEM98, INMT, UPK2, C1orf198, NR1D2, PTGS1, LPCAT1, CYRIA, SPSB1, SERPINE1, GRK3, PMEPA1, NXF1, SS18L1, CACNA1H, ARRDC4, RIN2, LAD1, DUSP4, ZNF626, TMEM9, NTNG2, TENM4, AMIGO1, NUP58, ZNF622, WIPF1, DDIT4, TRIM44, TMEM41B, POMT2, CHD2, GNB5, GNG2, DMAP1, TMEM169, SPDYE2B, RNF38, PLXNB1, ADCY9, EPN2, WNT9A, GPC2, SLC28A3, NCOA2, IDUA, CD83, IGSF8, VPS28, LACC1, RCOR3, HIPK1, FARP1, CCIN, SGK1, RHOA, DST, PLXDC1, ANKLE1, IP6K3, DDX41, CPNE2, FGD4, PHF10, CGN, BLMH, PLSCR4, RUNX2, PRR5L, PGF, ADA2, IRX3, SESN3, CSPG4, ADAMTS12, PPM1H, SLC19A1, ABTB2, ARFRP1, SNF8, ENAH, SLC36A1, FBXW10, UCP2, PEAK1, C5orf15, MTMR9, APOLD1, NDUFB4, NUDT16L1, KDM4B, UNKL, DTX2, GP1BA, SIM2, CALM1, COMMD5, CACNA2D4, NOTCH1, SERINC1, ELMO1, SNTB1, BEX3, TFPI, ADAM19, MMP14, GALNT18, IRX5, NCOA1, FGF8, SLC26A4, CARNS1, OPCML, FOXN3, CNIH3, MSRB3, SLC9D1, FADS3, MED27, YPEL2, KLC4, NOC2L, GRM2, TMEM120A, MIGA1, TSPAN14, ANAPC16, CRY2, IGF2BP3, GAS6, SFXN5, ACSL1, ARC, CCDC141, UBE2G1, CAB39L, STEAP3, ZFAND2A, OSBPL9, LAT2, WBP1L, RPN2, ZNF653, FZD6, SRSF5, UBAC1, ARMH1, TSPYL1, NECAB2, IL6R, BIRC3, CTNNBIP1, PTCH1, PITPNM2, PGK1, TMEM170A, B4GALT1, CD70, ENC1, ACVR2B, PCDHB14, DCDC2B, AGPAT5, FBXO44, RAB6D, TSC22D2, EDF1, IGIP, PGBD4, SRGN, GPR176, IGDCC3, KPNA5, GLUL, STRIP2, RUNX1, BTG2, PLK3, FSTL1, NTM, ZBTB37, HSP90AA1, MDGA1, CELF2, ZNF792, TIPE3, PGAM1, DKK3, BRICD5, UBE2Q1, RECK, SFXN3, KRT12, APOBEC2, ADAM8, FSCN1, MICU3, SLC12A7, CSNK1D, ANAPC15, ZMYND11, BACH2, HMOX1, CARHSP1, WRNIP1, MYO1B, DCAF12, HAGH, PLCH2, HEXIM2, DCTN4, ACAP1, RSPH9, PDGFA, MSI2, RYBP, GAB1, AEBP1, CNDP2, MFSD11, SLC22A4, PDGFC, ARL10, FBXW10B, ACSL4, PCDHGA6, ADAM12, CTTNBP2, CARD10, TRIM6, TMEM245, TNFRSF11B, ANTXR1, CDC42EP3, CAMK2B, TMEM33, CRACDL, MPIG6B, SGPL1, AJUBA, TMCC1, UBXN8, VPS25, HACL1, TTC39C, JARID2, AQP1, CCNY, PDE6A, AIRE, PPP1CB, GPC1, BMP1, KIF17, FAXDC2, MORF4L1, TMEM64, CHST2, ARRB1, KIF5B, PLAUR, ARL4D, SLC25A15, NAP1L3, TBC1D9, AKR1C3, MRPS5, RASA3, PCDHB7, INSL6, ALPL, MAPK6, SPDYE1, CCND3, TRIM22, TNFRSF12A, SGIP1, GLCCI1, SPATA9, MDC1, ABI3, EDC3, RANBP3L, FSTL4, ETS1, SOX11, ANKRD1, RNF7, YWHAG, PALM, HTRA1, HES6, KLF2, RABL2A, CAPZB, MT1G, TMBIM6, ARHGEF3, ARHGAP19, NTAN1, ING4, RNF224, TTC9, CTHRC1, NTN4, ZCCHC2, RGL1, STON2, DCHS2, BCOR, KCNH3, TJP1, TTC32, IL31RA, MFNG, ZBED4, EFHB, MPP4, IL1B, CACUL1, PPM1J, GPRC5B, DNAJB13, QRICH2, VEGFA, SNRK, PTPRM, TRAF5, DCLK1, FEM1B, HDAC5, BACH1, WSB1, SH3GLB2, JAM2, SHF, FSCN2, IRF2BP2, ZBTB10, FAM168B, MEAK7, RAD23A, HAS3, SMAD7, EIF3J, VDR, MTURN, AKAP8L, CAMSAP1, MKNK1, SLC35D2, PTPN9, HELZ, EYA2, DCHS1, SLC4A8, SERINC2, LPAR1, TRIM9, NNAT, CPEB2, STK25, TNFRSF10A, SECISBP2, ZSCAN31, STXBP1, ZNF532, AFDN, FAM177B, SOX8, F10, H3-3B, KLF3, EGR2, FAM3C, SATB1, MTMR2, PIM1, CAVIN2, SLC2A3, CHIC2, SLC7A2, ZNF544, PSTK, FOSL2, C2orf92, TMEM217, FGFRL1, HES1, STS, P4HA1, TVP23C, SIX4, SLC31A2, GDF6, LBH, SYT12, INPP4A, ACOXL, CIMAP1B, FOXC2, FOXS1, FOXO1, LRRC57, FCHO2, HMBOX1, CCNL2, CREB5, LIF, SVBP, INSC, DNER, ST3GAL3, RRM2B, NDUFA12, GPR179, KLHL15, SMCR8, NSFL1C, MIER3, DCBLD1, RFTN1, WSB2, TGFBR1, ITSN1, ITGA11, FOXO4, CYYR1, NDRG1, GRB10, SCUBE3, PLEKHA3, MROH8, STRBP, VAMP2, ZNF706, DLG1, MRPL28, NOS1AP, BAIAP3, VASH2, LY6G5C, SEMA6D, MED28, EPSTI1, TULP3, PARD6B, EXOC2, KMT5A, PRKAG2, TNS4, KDM1B, EPB41L4B, OAS3, ETNK2, CABLES1, ENTPD4, IL21R, NPIPA3, KCNS3, PSMC3, UBE2E1, PGA4, KDM7A, MACF1, LRRTM2, SKP2, GNAI2, PRAM1, P4HA2, TCP11L1, CCDC190, ILDR2, GNB1L, LRRC32, GSN, PPP1R2B, RCAN3, ABCF1, INHBA, CIMAP1A, MEST, VLDLR, WNT16, CRKL, KLHL30, PNISR, DIP2C, SAMD8, PRTG, GRPEL1, PRCD, ITPRID2, SYNGR2, RHOB, CA9, C14orf132, EIF4G2, FZD5, SMAD6, GAB2, APOL1, LRIG3, TPM2, FNDC5, ZBTB39, OAZ2, NRXN3, VMA12, USP18, ZNF333, AKT3, HECTD4, CDKN1A, HMGA2, MN1, PTGER1, P4HB, UQCRHL, TNNT3, TXK, NQO1, KLF7, SBNO1, ZBTB18, PHC2, PINK1, EFNB3, DDRGK1, RBM4B, ZBTB16, MAML3, ZEB1, KCNK6, ZNF521, AHRR, MUSK, ATXN7L3B, ABL2, LFNG, TNNT2, TTLL9, SAMD4A, SERINC3, EPHB3, ARSD, SCRN1, ZNF652, PIK3C2B, MRPL48, PARVA, OTUD1, PDLIM3, HMGB2, CHRND, PIK3IP1, LEPROT, AGAP1, STK35, ITGB5, HFE, RCN1, SHISAL1, HSD17B10, JDP2, ROR1, OLFM2, PNRC1, TMEM185A, SIGLEC15, DPYSL3, INHBB, LMCD1, TMEM106C, ERO1B, PGPEP1, CYGB, PCTP, SUN1, MAP1B, SEMA4D, NEDD9, ERO1A, AMER2, CTNNB1, NAB1, IL17RD, ROBO4, SPDYE2, TLCD5, DAD1, KAT5, ABCA3, CCND1, TMOD2, GPAT3, TNNT1, ST8SIA1, EPS15L1, RHD, ATP9A, CNPPD1, CALCOCO1, TAS1R3, H1-10, FLVCR2, KIF3C, FZD2, UBL3, ZMAT3, DDI2, ATP6V1G1, CCR7, KCNH2, DACT3, TNRC6B, WNT6, CDK17, SMTNL1, EML6, CYB5D2, FCAR, NEIL2, ATXN10, CHRNA1, ANGPTL4, SCML2, TEX52, ERLIN2, MAP3K5, CASTOR2, NPW, FHL1, LZTFL1, HPDL, MRPS6, NGFR, PROSER2, MERTK, PPP2CB, ESYT2, PCBP3, SLC16A6, DMTN, SMURF1, TRPA1, KATNAL1, WWC3, CGNL1, SORBS1, PGA3, NT5C1A, LACTB, SORBS2, RELB, CST3, SIX1, MXI1, CATSPERG, FUCA1, RNF152, ADIPOR1, DENND11, ATP8B4, EPG5, PLCB2, TBC1D3D, TSPAN3, ERMP1, LIFR, LTBP1, FOXO3, PLEKHO1, BCR, TMC7, SPDYE16, KCTD21, ST8SIA6, ATG14, SLC30A1, TSR3, BEND7, FGFR4, PNMA2, NSMCE3, VSTM2L, GPR155, ODC1, RPRD1B, MAF, NOG, SVEP1, TNFRSF10D, DGKD, SLC25A29, SFMBT1, GNAS, DLC1, GCLM, SUSD4, FANK1, PECAM1, CCDC159, ITSN2, ZBTB46, SLC2A12, PPP2R1B, IMPA2, ZBTB20, ACER2, SLC38A3, SCG2, KLF15, TVP23B, UBN1, TBC1D3F, PLOD2, IL6ST, MYO1E, CHST11, FOXF1, STMN1, RAPGEFL1, SEC14L2, GOLGA8A, RAB44, MYCL, WDR97, CHRNB1, MAX, CXCL8, NOL4L, CTNND1, PODXL, CNNM3, PACC1, STC2, ANKRD46, MRNIP, AKTIP, MCL1, PPIE, IL11RA, YPEL1, ZNF738, DOK7, DNAJB6, BCL2L11, RASSF4, UBAP1L, GALNT10, ARPC2, TNS3, ASGR1, CD59, SLC2A14, PDGFRB, DNAAF9, ZNF79, WDR1, STXBP6, SARDH, MEF2A, QKI, PGAM4, SCN5A, RNASEL, UBN2, MTMR3, ADAMTS17, PRDM1, MYOD1, HOXA2, MAMDC2, PPP5C, GXYLT1, CERK, TBC1D3L, SLC2A8, DAPK1, LOX, MKNK2, CATSPERH, ATG12, SMYD2, EEPD1, ZFR, ADCY1, ARHGAP18, TGIF1, MTFR1L, SH3PXD2A, ACTA2, SLC22A5, DOLPP1, RABL2B, GNAZ, SYT11, GPR137B, ARID4A, SH3PXD2B, PADI1, TMCC3, GLRX, ARPP21, DCP2, NGRN, IFITM2, GLDC, PDIK1L, TMTC1, PALLD, PEG10, CYRIB, METTL26, TMEM178B, MTX3, MTCH1, CERS5, FAM20C, AXDND1, STRN4, ZNF319, TRIB1, ACOX3, CFAP276, DBP, CARD19, SSH1, KLHL28, BLK, SEMA3C, HSPB1, NRAS, AMT, ABHD2, CORO2B, NEK6, PRRG1, LZTS3, ATF3, AGPAT4, RCC2, TOP2B, ARHGAP27, ADRB2, IQCN, ATP2B1, MAFF, STAT3, TPI1, KDM3A, BTN2A1, TMSB10, REST, TFR2, CCDC78, AMN, EPHA2, AQP3, SBK2, DMBT1, IL12RB1, PTPN1, S100A16, NECAB3, MATN1, FBN1, BAIAP2L2, SNRPD3, LAMC1, JMJD7-PLA2G4B, VAMP7, SNED1, TMEFF1, ATP2A1, PPFIBP1, CBFA2T2, CDKN2AIP, TP53INP1, AGO2, PURA, SH3RF3, ZDHHC7, FITM1, CREBRF, TNFSF13B, C2orf72, A4GALT, TBCEL, DNAJB9, LUC7L2, AMMECR1, BMAL2, CSGALNACT1, IGF2, RREB1, KDM5C, EHD4, ZNF217, SLC45A3, AUP1, NOTCH2, ADM, SPON2, TRPC4AP, CHKA, KIFC3, DRP2, BNIP3L, PURG, ADARB1, BTBD6, SLC43A1, CCDC167, MEX3C, TNFSF9, NOTCH4, MAPK8IP3, MAPK13, CD99, DAAM1, ALDOC, PALM2AKAP2, KLF13, EPB41L1, NPTXR, SWAP70, LEF1, GTF2A1, TM4SF19, EEF1AKMT1, SOCS6, SNAPC3, CCN2, PTH1R, GAL3ST3, FAM178B, ALS2CL, TBCC, PIK3CD, ZXDC, SFXN1, EGLN3, DCP1A, CDK13, N4BP2, MTCL1, NOD1, FAM219A, IRAG1, CALU, CHRM5, POU5F1B, DNAJA4, GLYR1, BRK1, BIRC2, CEP112, EPHB2, SPARC, C4B, CHST3, RASSF2, XPC, LRP5, NCF1, NEFL, FAM32A, UHMK1, AK9, SLC16A2, B4GALT3, MTMR10, CEP295NL, TNK1, KMT2C, KCNK15, UXS1, CIAO2B, PDK3, CEBPG, ARID4B, CABP1, TPCN2, SDE2, PHGDH, TIGAR, PLEKHA1, ABCC1, SUCO, SOX15, PELI1, PANK3, MINDY2, GPR107, AKR1C2, CDKN1C, CLDN14, CXCL1, RBFOX2, DYNLT3, PDLIM1, PKIA, GDF15, CEBPD, POU2F2, F3, CCDC136, MEI1, C4A, ERN1, ITGB2, ZNF518B, BCL7A, DDX18, SLC26A11, SQSTM1, KCTD9, SMURF2, GGT7, SORT1, FCGRT, APH1B, DUSP8, FZD7, CADM1, RAB6B, NISCH, RPS27L, EFNA1, DCAF6, PLAAT4, ITM2C, TSPAN9, BOC, TADA2B, DNTTIP1, ATP2A3, DEPP1, PARP12, IST1, SYT8, SLC26A2, HMCN2, KSR2, LEMD2, SKIL, ZDHHC14, SOX4, RIPOR2, STX6, ANKRD52, SPRY2, KCNT1, LZIC, PLIN2, MAP2K4, FAM24B, EME2, ANGPT4, NLRP10, ZFAND3, KLHL17, IGF2R, KBTBD8, DNAJC6, LRCH4, ZFHX2, CAP2, PTRHD1, IL11, LRGUK, PLEKHF1, DNMT3A, RCHY1, SMIM3, PLEKHA8, CFLAR, ZNF625, ECPAS, SH3BP4, TCF23, TNNI1, KCNE4, RCL1, MILR1, CTSB, ST8SIA2, TANC2, PTPMT1, ACSF3, TREM2, C8G, CYTH1, MMP9, CORO6, ATP6AP1, TTC34, LRTM3, FAM193B, CFH, BRAF, CRY1, MEX3B, BMPER, VWA5B2, ARHGEF7, SH3BGRL3, ZNF367, PHF23, PTGER2, SHD, WWTR1, NIPAL4, DNM1, SRSF9, NEDD4L, DOCK3, FHOD3, SLC9A7, WFDC3, MAP2K1, FBLN2, RGPD5, DRD2, DRC3, PLXNA2, SLC46A2, MSRA, PLCXD2, TXNIP, TLE3, SPAG7, PANK1, FRAT2, NT5DC3, CSRNP2, ULBP2, ZNRF2, AKIRIN1, AKR1C1, SLC35G2, GSTT2, CDH2, IL3RA, MMP24, ERGIC3, EPB41L2, CKB, FAM217B, ZNF678, FGF1, TG, KIRREL1, ISM2, IL6, TMEM119, SLC12A4, NFYA, TST, RC3H2, WIPI2, SERPINF1, CEL, BCL2L1, RALB, GSDME, GNAT1, JAG2, VMP1, TCEA3, EGLN2, CPNE7, ANTXR2, NR2C2, LSP1, HTR7, CTSO, LHFPL2, SLC13A4, NET1, PPP1R14B, ENO2, FXR2, DERL1, CNOT8, FIBCD1, CCN1, PHLDA3, GREP1, PDGFB, DNAH10, VAMP3, DDX17, NRCAM, WNT5B, ADAM9, ARNT, CLDN12, DCLK2, CADM4, PELI2, CSGALNACT2, PTPRG, CTSD, MOAP1, C4orf54, CDK6, UFSP2, CXXC5, FER1L6, PIP4K2B, FBLN1, BCAP31, DAAM2, POU2F1, ATG7, FARP2, RNF217, MT3, UBE2H, UCHL1, SLC6A6, NUTF2, RYR3, KLC1, CDC42EP4, APPL1, CYB561D1, FJX1, SLC9A1, TEX14, MAPKAP1, CHIT1, TGFBR2, CHI3L1, DBN1, CLTB, ZNF407, TM6SF1, RUVBL2, KCNQ5, ZNF418, RASAL2, FHL2, EHBP1L1, ZER1, SH3RF1, COMT, SLC35B1, INAFM2, DIABLO, PNMA8A, PPT2, ADAM21, COX6C, OMP, FEM1A, KAT6B, AMPD3, MAPRE1, TCP11L2, MAP3K2, STX17, SCN9A, MMP24OS, PRODH, SESN1, TRPM5, PUDP, SLA, RBM24, TMEM51, GGT5, HK2, TMEM63B, ISOC1, QDPR, CCDC116, YPEL3, NYNRIN, ZBTB5, ZNF483, DENND1A, ABCC3, KLHDC1, MAMDC4, ARLN, GMCL1, LBR, ATG4A, PPP4R3A, CPNE5, DDX39B, CBX7, BRD9, IPPK, BMP8B, BTG3, KLHL42, AKR1D1, MAP4K4, DPEP1, ATP6V0B, VAPB, PPFIA4, EN1, PTBP3, TMPRSS6, NRBP1, AXIN2, PHF13, MAP2K7, AK8, RAMAC, SERPINF2, USP6NL, PTPN12, AKR1B15, MET, NECAP2, CORO2A, LASP1, SLC23A3, SH2D3A, MXRA7, C17orf58, GPT2, BRWD1, IGF2BP2, HOXC13, DNAJC18, LAPTM5, RAB15, BNC1, ZSWIM4, MAP3K1, EFCAB8, CYP2D6, KIF3B, SLC41A3, CD164, CALHM2, TMEM183A, SLA2, MYBPH, FAM162A, VOPP1, COL6A2, RNF144B, SYCP2, SULT1C4, NEDD4, OSGIN1, WWC2, OVGP1, CYP27A1, UNC13B, TMEM229B, SVIL, ADARB2, NAP1L5, ZP1, TLE4, F2R, JPT1, MBTD1, PAIP2, PC, RAB7A, ZNF707, HHAT, BOD1, TET3, NAV2, RCSD1, ADO, FN1, TRAK2, CEBPB, DPH3, AVL9, KMT5B, ASS1, MYH9, VSIG10L2, SIK1, IGF1R, LRTM2, RBM33, TCF7L2, ABTB1, TNXB, DAPK2, MYOM3, GNA13, GDNF, PCDHGA5, SEMA5A, DNMT3B, RAI14, JCAD, MYH10, ADAM20, FNDC3B, GGA2, CRELD1, GTF2IRD2, MYO7B, GABPA, LIMK2, PRKCH, SLC12A6, HBP1, NSD1, PARD3, CDH15, CRIM1, HIC2, FILIP1L, NCAM1, ZNF853
